Source: Rummagene, which extracts columns of genes from supplementary tables. Genes are given as human symbols even where the study used another organism, and not in the table's order.

Genes (10): MT-CO1 MT-CO2 MT-CO3 MT-ND1 MT-ND2 MT-ND3 MT-ND4 MT-ND4L MT-ND5 MT-ND6
Column: v1.xml-Table_1-Genes

Paper: PMC5652312
